Paper: PMC11683667
Gene lists read by software from the paper's tables and supplementary files (Rummagene). Names were converted to human gene symbols, whatever the organism studied; row order is not kept.

Column: crc-24-0281_supplementary_table_2_suppst2.xlsx-human_symbols-B3GAT2
Genes (123): ABHD2, ADGRL3, AHI1, ALCAM, ANK3, ANKRD11, ANKRD12, ANKS1B, APP, ARGLU1, ASCL1, ATAD1, BPTF, C1QL1, C1QL3, CACNG4, CALD1, CBX3, CCDC88A, CCND1, CCNL1, CD83, CFAP20, CNTN1, CSMD3, CSPG4, CTTNBP2, DHX36, DLGAP1, DNM3, DSCAM, EGR1, EIF2S2, ENPP2, EPN2, FIP1L1, FOS, FOSB, FUS, GAP43, GJC3, GNL3, GRIA2, GRIA3, GSK3B, HMGB2, HNRNPA0, HNRNPA2B1, HNRNPDL, IER2, JMJD1C, JUN, JUNB, KLF6, LHFPL3, LMO4, LRP1B, LUC7L2, MATN4, MIDN, MMP15, MMP16, MTDH, N4BP2L2, NAV1, NCALD, NCAM1, NEU4, NFIA, NFIB, NKTR, NLGN3, NUCKS1, NXPH1, OLFM2, OLIG2, OPCML, PCDH15, PDGFRA, PHLDA1, PLLP, PNISR, PPFIBP1, PPP1R14C, PRRC2C, PSIP1, PTPRE, RBBP6, RBM25, RBM39, REV3L, RSRC2, RTN1, SEC62, SEMA3D, SF3B3, SFPQ, SLC38A2, SNRNP70, SON, SOX10, SOX4, SOX6, SPON1, SREK1, SRRM2, SS18L2, SULF2, TAF1D, TCF4, TNR, TNRC6B, TNRC6C, TOP1, TPM1, TRA2A, TRA2B, UGT8, VCAN, XYLT1, ZBTB20, ZCCHC24, ZFP36L1

Column: crc-24-0281_supplementary_table_2_suppst2.xlsx-gene_sets_used_in_survivlal-REV3L
Genes (57): ADGRL3, ALCAM, ANKRD11, ANKRD12, ANKS1B, ASCL1, ATAD1, BPTF, CACNG4, CCDC88A, CNTN1, CSMD3, CTTNBP2, DHX36, DLGAP1, DNM3, DSCAM, EPN2, GRIA2, GRIA3, GSK3B, HNRNPDL, JMJD1C, LHFPL3, LRP1B, MMP16, NAV1, NCAM1, NEU4, NFIB, NKTR, NLGN3, NXPH1, OLIG2, OPCML, PCDH15, PDGFRA, PHLDA1, PNISR, PSIP1, RBBP6, RBM25, RSRC2, RTN1, SEMA3D, SOX4, SOX6, SRRM2, SULF2, TCF4, TNR, TNRC6B, TNRC6C, UGT8, XYLT1, ZBTB20, ZCCHC24
